Paper: PMC6035405
Source: Rummagene, which extracts columns of genes from supplementary tables. Genes are given as human symbols even where the study used another organism, and not in the table's order.

Column: 13024_2018_269_MOESM1_ESM.xlsx-Table_S1-Unnamed_2
Caption: fulfilling the clinical diagnostic criteria for HSP were enrolled irrespective of their genetic diagnosis [**1**]  Summary information for mutational spectrum, targeted sequencing genes, amplification primers, antibodies, clinical features and haplotype analysis. Table S1. A reanalysis of the mutational spectrum in 41 reported studies exhibiting HSP in China. Table S2. HSP related genes included in the targeted sequencing panel. Table S3. Primers for amplification in the experimental procedures. Table S4. List of antibodies, related to immunocytochemistry (ICH) and western blotting (WB) in the experimental procedures. Table S5. Summary of clinical features of SPG4 patients in China (n=273). Table S6. Summary of clinical features of SPG11 patients in China (n=52). Table S7. Summary of clinical features of SPG5 patients in China (n=28). Table S8. Haplotypes of tagSNPs linkage to CYP7B1 gene in the 16 unrelated SPG5 families. (XLSX 69 kb)
Genes (11): FARS2, ATL1, SLC33A1, SPAST, GBA2, NIPA1, SPG11, CYP7B1, FA2H, REEP1, ERLIN2

Column: 13024_2018_269_MOESM1_ESM.xlsx-Table_S2-Supplementary_Table_2_HSP_related_genes_included_in_the_targeted_sequencing_panel
Genes (63): TFG, L1CAM, USP8, FARS2, CAPN1, KIF1C, AP4M1, MTRFR, MAG, ATL1, ATP13A2, PLP1, FA2H, UCHL1, ZFYVE27, MARS1, REEP2, REEP1, AMPD2, ERLIN2, DSTYK, CYP7B1, DDHD2, SLC33A1, AP4B1, CYP2U1, BSCL2, NT5C2, SPG7, GBA2, SPG11, RAB3GAP2, ARSI, C19orf12, AP4S1, UBAP1, DDHD1, NIPA1, ARL6IP1, GJC2, ALDH18A1, B4GALNT1, SPAST, PNPLA6, WDR48, IBA57, SPART, KIF5A, SPG21, FLRT1, RTN2, KIF1A, VPS37A, HSPD1, ENTPD1, AP5Z1, PGAP1, CPT1C, AP4E1, WASHC5, ZFR, ERLIN1, ZFYVE26

Column: 13024_2018_269_MOESM1_ESM.xlsx-Table_S2-Unnamed_1
Genes (144): RETREG1, CSTB, GALC, GRID2, ARSI, ABCB7, C19orf12, IDUA, NT5C2, PCCB, HACE1, PHYH, ALDH3A2, RAB3GAP2, TTPA, AP4S1, SLC25A15, CAPN1, ABCD1, OPA1, WASHC5, ACADVL, GAD1, EIF2B2, TH, UCHL1, NIPA1, GJC2, SPG21, BSCL2, CYP27A1, GCH1, IBA57, SOD1, DDHD1, SPAST, PMM2, TENM3, CASK, ZFYVE27, EIF2B3, IFIH1, NEU1, KIF5A, INPP5E, L1CAM, HSPD1, PCCA, MAG, HSD17B4, TSEN54, SPG7, SPG11, MMUT, KCNA2, SEPSECS, ARG1, ERLIN1, VPS53, AAAS, ATP7B, ATP13A2, SLC30A10, CCT5, FLRT1, DDHD2, PGAP1, DSTYK, ZFYVE26, KLC2, CBS, SLC1A4, GCDH, FARS2, RTN2, VPS37A, TFG, AP4E1, ATRX, EXOSC3, REEP1, EIF2B5, GLRX5, HEXA, OPA3, GBA2, AP4B1, DKC1, MTHFR, SYNE1, MARS2, B4GALNT1, TECPR2, ALDH18A1, ERLIN2, MRE11, SLC16A2, ETFDH, MTTP, ARSA, RNF216, PLP1, LMNB1, FOXC1, NBN, ATP6AP2, PRNP, ATL1, KIF1C, OPHN1, AP5Z1, IDS, WDR48, CYP2U1, ARL6IP1, ALS2, TSEN2, LYST, MTRFR, APTX, FA2H, CUL4B, GJA1, SETX, PNPLA6, REEP2, DARS1, TSEN34, USP8, ETHE1, AMPD2, RNF170, ENTPD1, KANK1, BICD2, CPT1C, ZFR, CYP7B1, AP4M1, MMACHC, PRKN, SLC33A1, ALG6, ARX
